Gene lists read by software from the paper's tables and supplementary files (Rummagene). Names were converted to human gene symbols, whatever the organism studied; row order is not kept.

Genes (9): TYW3 TRMT112 RSRC2 TM2D3 UBFD1 CCDC121 LARP4 GPHRA MBOAT7
Column: 13073_2016_345_MOESM3_ESM.xlsx-Table_S5-Symbol

Paper: PMC4995779
